Source: Rummagene, which extracts columns of genes from supplementary tables. Genes are given as human symbols even where the study used another organism, and not in the table's order.

Genes (61): ABCD2, ALG8, ANGPT2, ANXA4, ARHGEF26, BNC1, CCR7, CELA3A, CHIT1, CLTCL1, CSNK1G1, DAP, DENND2D, EHMT1, ESR2, FBXO40, FJX1, FOXE3, FZD10, GAPDHS, GAS1, GBP2, GRB7, HOXD11, HPCA, HSPA1L, HSPB7, IDUA, IRF5, KCNN2, KIF26B, LBP, MGAT4C, MPZ, NDUFA3, NSG1, OPN1SW, PAPOLG, PAX2, PDP1, PI3, POPDC2, PPP3CA, PPP6R2, PRR16, PSG3, PTGFR, RAB40B, RPS6KA2, SDF2L1, SLC37A4, SLC9A2, SRPK3, SRY, SSTR1, TGM2, TREML2, UBE2J1, UTP20, WDR76, WTAP
Column: 13040_2018_Article_162.nxml--Unnamed_0
Caption: PALB2 when considering both Cox model and its Heritier’s robust version [4] (see Table **3**)  Results for the Cox’s regression model and Cox’s robust (both proposals) for the TCGA data with 22 genesGenesAKT1BARD1BRCA1BRCA2BRIP1CDH1CHEK2CTNNB1MLH1MRE11AMSH2MSH6NBNOPCMLPALB2PARK2PIK3CAPMS2RAD50RAD51CSTK11TP53

Paper: PMC5813402
